Source: Rummagene, which extracts columns of genes from supplementary tables. Genes are given as human symbols even where the study used another organism, and not in the table's order.

Genes (8): CD4, CD19, FUT4, PTPRC, CCR7, NCAM1, CD8A, IL7R
Column: DataSheet4.pdf-0-Unnamed_0

Paper: PMC11456434
